Paper: PMC10634078
Gene lists read by software from the paper's tables and supplementary files (Rummagene). Names were converted to human gene symbols, whatever the organism studied; row order is not kept.

Column: 12920_2023_1717_MOESM1_ESM.docx-4-Gene
Caption: and phenotypic contributors to lipid levels (TG, HDLC, LDLC, TC) in individuals with a 22q**1**  Additional file 1: Table S1. Deletion extent details of individuals with a typical pathogenic 22q11.2 deletion included in the main polygenic risk score analyses (nmax=151). Table S2. Comparison of lipid and other clinical and demographic variables between the adult 22q11.2DS cohort included in the main PRS analyses in this study (maximum n=151) and in Blagojevic et al. (2022) [1] (n=267) (n=125 overlapping). Table S3. Polygenic risk scores developed in Privé et al. 2022 [3] (PGS ID: PGP000263) for each lipid trait, retrieved from the PGS catalog [4]. Table S4. Linear regression models testing an interaction between TG-PRS and BMI in adults with a 22q11.2 microdeletion. Table S5. Genes associated with each lipid level that are included in the Dron et al. 2020 [2] NGS panel. This table is adapted from Dron et al. 2020 [2]. Table S6. Within individuals of European ancestry with a 22q11.2 microdeletion, linear regression analyses testing lipid polygenic risk score (PRS) as a predictor of its corresponding lipid level in a univariable model and in a multivariable model accounting for phenotypic, batch, and ancestry variables. Table S7. Measures related to receiver operating characteristic (ROC) curves based on logistic regression models for mild-moderate hypertriglyceridemia (triglyceride level 1.7–10.0 mmol/L; outcome variable) in adults with 22q11.2DS using variables in the “Predictor variables” column. Table S8. Comparison of the area under the curve (AUC) between two receiver operating characteristic (ROC) curves constructed using logistic regression models that predict mild-moderate hypertriglyceridemia status (triglyceride level 1.7–10.0 mmol/L) (outcome variable) in adults with 22q11.2DS. Table S9. Thirty-eight very rare (PopMax FAF<0.2%) LoF or predicted deleterious missense heterozygous variants in 32 individuals with 22q11.2DS prioritized for assessment of clinical relevance with respect to extreme levels of TG, LDLC or HDLC. Table S10. Variant assessments based on ACMG/AMP guidelines for the two variants classified as pathogenic/likely pathogenic. Table S11. Variants (frequency<1.0%) in adults with 22q11.2DS included in the rare variant burden analyses. Table S12. Linear regression analyses testing lipid trait-specific rare carrier status as a predictor for its corresponding lipid level in a univariable model and in a multivariable model accounting for phenotypic, batch, ancestry variables, in adults with 22q11.2DS. Figure S1. Overview of study design. Figure S2. First two principal components of individuals with 22q11.2DS from the TCAG (n=88) and IBBC (n=63) cohorts, and individuals from 1000 Genomes with assigned ancestry. A cut-off of -0.02 on the PC2 axis was used to assign individuals in this study (TCAG or IBBC) as European (<-0.02) or non-European (>0.02). Figure S3. Distribution of polygenic risk scores (PRS) for triglycerides (TG) (n=1 [...]
Genes (22): ABCA1, ABCG5, ABCG8, APOA1, APOA5, APOB, APOC2, CETP, GPD1, GPIHBP1, LCAT, LDLR, LDLRAP1, LIPA, LIPC, LIPG, LMF1, LPL, PCSK9, SCARB1, STAP1, TRIB1

Column: 12920_2023_1717_MOESM1_ESM.docx-8-Gene
Genes (17): ABCA1, ABCG1, ABCG5, ABCG8, APOA1, APOA4, APOB, CETP, CREB3L3, GPD1, LDLR, LIPA, LIPC, LIPG, LMF1, MLXIPL, PPARA

Column: 12920_2023_1717_MOESM1_ESM.docx-10-gene_symbol
Genes (10): ABCA1, APOA1, APOB, GPIHBP1, LDLR, LIPC, LIPG, LMF1, LPL, SCARB1
